Gene lists read by software from the paper's tables and supplementary files (Rummagene). Names were converted to human gene symbols, whatever the organism studied; row order is not kept.

Genes (15): CACNA1C SIRT1 TNF ACE DRD2 OPRM1 IL6R PPARA IKBKB IL1B XDH IL1R1 PDE5A CD3E AGTR1
Column: v1.xml-Table_1-Primary_target_gene_protein

Genes (12): GPR75 HCAR3 GPR55 GPR61 GPR21 GPR119 GPR142 HCAR2 GPR84 GPR39 GPR12 GPR35
Column: v1.xml-Table_2-Receptor

Paper: PMC13535092
